Gene lists read by software from the paper's tables and supplementary files (Rummagene). Names were converted to human gene symbols, whatever the organism studied; row order is not kept.

Genes (10): F12, F10, F2, ATP5PF, F9, F11, F8, F3, F5, F7
Column: v1.xml-Table_10-Function

Paper: PMC13604325
